Paper: PMC10967464
Source: Rummagene, which extracts columns of genes from supplementary tables. Genes are given as human symbols even where the study used another organism, and not in the table's order.

Column: animals-14-00862.nxml-Table_2-Gene_Name
Genes (6): DGKH, DLG5, DNMT1, MAP3K8, PAK1, RYK
